Source: Rummagene, which extracts columns of genes from supplementary tables. Genes are given as human symbols even where the study used another organism, and not in the table's order.

Genes (9): YTHDF2 YTHDF3 YTHDF1 METTL16 YTHDC1 YTHDC2 FTO ALKBH5 ZC3H13
Column: 12885_2023_Article_11741.nxml--Factors
Caption: biological functions, including proliferation, migration, invasion, metastasis, drug resistance, and glucose metabolism (See Table **2**)  Roles of METTL3 in PCaPVT1MALATKIF6CDGCR8MycARHGDIALEF1YTHDF2GLI1IGFBP2IGFBP1SNHG7NR5A2

Genes (8): NR5A2 ARHGDIA IGFBP1 IGFBP2 DGCR8 GLI1 LEF1 YTHDF2
Column: 12885_2023_Article_11741.nxml--Target

Paper: PMC10762986
